Paper: PMC7581540
Source: Rummagene, which extracts columns of genes from supplementary tables. Genes are given as human symbols even where the study used another organism, and not in the table's order.

Column: nihms-1626314.pdf-0-Pathway_Hugo_Symbol
Genes (9): ARID2, BRAF, CBL, CDKN2A, MAP2K1, NF1, NRAS, PPP6C, RASA2

Column: NIHMS1626314-supplement-1626314_SuppTable3.xlsx-UCSF500-GENE
Caption: megabase; however, this ranged from less than 0.82mut/Mb to 32.3mut/Mb, depending upon several factors (**Supplementary Table 3**)
Genes (677): A2ML1, ABL1, ABL2, ACVR1, ACVR1B, ADAM32, ADAMTS17, ADCY8, ADGRA2, AFF3, AGBL1, AJUBA, AKAP6, AKT1, AKT2, AKT3, ALK, AMMECR1, ANKRD55, ANO2, ANXA3, AP4S1, APC, APOBEC3G, AR, ARAF, ARHGAP35, ARID1A, ARID1B, ARID2, ARID5B, ASH2L, ASXL1, ASXL2, ASZ1, ATF1, ATF7IP2, ATM, ATP2B2, ATP7B, ATR, ATRX, ATXN2, AURKA, AURKB, AXIN1, AXIN2, AXL, BAP1, BARD1, BCL2L12, BCL2L2, BCL6, BCOR, BCORL1, BIN3, BLM, BMPR1A, BRAF, BRCA1, BRCA2, BRD4, BRIP1, BTK, BUB1, BUD31, CA6, CACNA1A, CALR, CAPZA2, CARD11, CASKIN1, CBFB, CBL, CBLB, CCDC12, CCN6, CCND1, CCND2, CCND3, CCNE1, CCNF, CCSER1, CD274, CD79A, CD79B, CDC42, CDC73, CDH1, CDH18, CDH23, CDH9, CDK12, CDK4, CDK6, CDK8, CDKN1A, CDKN1B, CDKN2A, CDKN2C, CECR2, CEP290, CHD1, CHD2, CHD4, CHD5, CHEK1, CHEK2, CHODL, CHRM3, CIC, CLCA4, CLDN18, CLIP4, CLPTM1L, CNOT3, CNTNAP2, COL11A1, COL1A1, COL27A1, COL2A1, COMMD10, CREB1, CREBBP, CREBL2, CREBRF, CSF1R, CSF3R, CSMD1, CTCF, CTNNA1, CTNNA3, CTNNB1, CUL3, CUX1, CUX2, CXCR4, CYLD, CYP2C19, CYP2C8, DACH2, DCC, DCTN5, DDR2, DDX3X, DDX41, DEF8, DGKH, DHFR, DICER1, DIS3, DNAH17, DNAH3, DNAJB1, DNMT3A, DOCK3, DOK3, DOT1L, DUSP2, DUSP4, DUSP6, DYNC1I1, EBF1, EBF3, EDAR, EDNRB, EGFR, EGR1, EHBP1, EIF1AX, EIF2AK1, ELF3, EMSY, ENTPD1, EP300, EPCAM, EPHA2, EPHA3, EPHA5, EPHA7, EPHB1, EPSTI1, ERBB2, ERBB3, ERBB4, ERC1, ERCC1, ERCC2, ERG, ESPL1, ESR1, ESR2, ETS1, ETV6, EVL, EWSR1, EZH1, EZH2, FAF1, FANCA, FANCC, FANCD2, FANCE, FANCF, FANCG, FANCL, FAT1, FAT3, FBXW7, FGF10, FGF12, FGF14, FGF6, FGFR1, FGFR2, FGFR3, FGFR4, FGGY, FH, FIP1L1, FLCN, FLT1, FLT3, FLT4, FOXL2, FOXO1, FOXP1, FRS2, FUBP1, FUS, FYN, GAB2, GAREM1, GATA1, GATA2, GATA3, GATAD2A, GDPD4, GGA2, GLI1, GLI2, GLYAT, GNA11, GNA13, GNAQ, GNAS, GPC3, GRIA1, GRIN2A, GRM3, GRM5, GSK3B, GTF3C5, H3-3A, H3C2, HDAC4, HDAC9, HGF, HHLA2, HIF1A, HIP1, HMGA2, HNF1A, HOXB13, HS6ST2, HSP90AB1, HSPA5, IDH1, IDH2, IGF1R, IGF2, IGF2R, IKBKE, IKZF1, IKZF2, IKZF3, IL15RA, IL19, IL2RB, IL7R, IMMP2L, INHBA, INPP4B, INPP5D, INS-IGF2, INSRR, IPMK, IRF4, IRS2, ITGA10, ITGA9, JAK1, JAK2, JAK3, JAKMIP2, JAZF1, KAT6A, KATNBL1, KAZN, KCNB2, KCND2, KCNH7, KCNJ6, KCNMB2, KCTD5, KDM5A, KDM5C, KDM6A, KDR, KEAP1, KHDRBS3, KIF20B, KIT, KLF4, KLHL1, KLHL6, KMT2A, KMT2B, KMT2C, KMT2D, KNSTRN, KRAS, L3MBTL4, LDB2, LDLRAD4, LEF1, LENG1, LIFR, LIPI, LRP1B, LRRC38, LRRC4C, LRRC7, LRRK2, LSAMP, LUM, LYPD6B, LYRM7, LZTR1, MAML2, MAP2K1, MAP2K2, MAP2K4, MAP2K6, MAP3K1, MAP3K2, MAP3K5, MAP3K7, MAP3K9, MAST4, MCL1, MDM2, MDM4, MED12, MEF2B, MEN1, MET, MFN2, MGA, MITF, MLH1, MLIP, MOB2, MPL, MRE11, MRPS18A, MS4A4E, MSH2, MSH3, MSH6, MTOR, MUC12, MUC16, MUTYH, MYB, MYBL1, MYC, MYCL, MYCN, MYH9, MYNN, MYO16, MYO5C, N4BP2L2, NAA25, NAALADL2, NALF1, NAV3, NBEA, NBN, NCKAP5, NCOA2, NCOA3, NCOR1, NEGR1, NELL1, NETO1, NF1, NF2, NFKBIA, NFKBIE, NIPBL, NLGN4X, NOTCH1, NOTCH2, NOTCH3, NPM1, NQO2, NRAS, NRXN1, NSD1, NSD2, NSD3, NT5C2, NT5M, NTM, NTNG1, NTRK1, NTRK2, NTRK3, NUAK1, NUP107, NUP93, NUTM1, OLFML1, OMG, OR4K2, OR5L1, PACRG, PAK3, PALB2, PARD3B, PAX3, PAX5, PAX7, PAX8, PBRM1, PCDH15, PDE11A, PDE4DIP, PDE7B, PDE8B, PDGFB, PDGFRA, PDGFRB, PDK1, PDPK1, PDZRN3, PEX11B, PFDN5, PGM5, PHF6, PHOX2B, PIK3C2B, PIK3CA, PIK3CG, PIK3R1, PIK3R2, PKD1L3, PKIA, PLAG1, PLCB4, PLPP3, PMS1, PMS2, POLD1, POLE, POLQ, POLR1E, POT1, POU3F2, PPP6C, PRDM1, PRDM16, PREX2, PRKACA, PRKAG2, PRKAR1A, PRKCA, PRKCH, PRKDC, PRKN, PRR16, PRUNE2, PTCH1, PTCH2, PTEN, PTK2B, PTPN1, PTPN11, PTPRA, PTPRB, PTPRD, PTPRJ, PTPRK, PTPRT, PXDNL, RAB27B, RAB5B, RAD21, RAD50, RAD51, RAD51C, RAD51D, RAF1, RARA, RASA1, RASA2, RB1, RBM10, RBM47, REEP5, REG4, REL, RELA, RET, RGL4, RHEB, RHOA, RICTOR, RIT1, RIT2, RNF135, RNF43, ROBO1, ROBO2, RORA, ROS1, RP1L1, RPTOR, RRAS, RRAS2, RSPO2, RSPO3, RUNX1, RUNX1T1, RYR1, SCFD2, SDC2, SDCCAG8, SDHB, SDHD, SENP3, SETBP1, SETD2, SF3B1, SGCZ, SH2B3, SHANK2, SHH, SIAE, SIN3A, SLC12A2, SLC1A1, SLC22A10, SLC35B2, SLC44A1, SLIT2, SLITRK6, SMAD2, SMAD3, SMAD4, SMARCA2, SMARCA4, SMARCB1, SMC1A, SMC3, SMO, SMYD2, SNAPC4, SNCAIP, SND1, SOS1, SOS2, SOX2, SP140, SPEN, SPOP, SPRED1, SPRY1, SPRY2, SPTA1, SPTLC2, SRC, SRGAP1, SRPK2, SS18, ST8SIA1, STAG2, STAT3, STAT4, STAT6, STEAP1B, STEAP3, STK11, SUCLG2, SUCO, SUFU, SULF1, SUSD4, SUZ12, SYK, SYNE1, SYT1, TADA1, TBX3, TCF7L2, TENT5C, TERT, TET2, TFE3, TFEB, TGFBR2, THOC5, TLR4, TMEM132C, TMEM156, TMPRSS2, TNFAIP3, TNFRSF14, TNIK, TNNI3K, TOP1, TOP2A, TP53, TRAF3, TRAF7, TRIM28, TRPC1, TSC1, TSC2, TSHR, TSHZ2, TSHZ3, TSLP, TTC27, TTC28, TTYH1, TYK2, U2AF1, UGT1A6, UGT1A7, UPF2, USH2A, USP30, USP34, USP49, USP6, USP7, VASP, VEGFA, VPS4B, WIPF1, WRAP53, WRN, WT1, XBP1, XKR3, XPO1, XRCC4, YAP1, YWHAE, ZBTB16, ZBTB20, ZDHHC3, ZFHX3, ZFHX4, ZMAT3, ZMAT4, ZMYM3, ZNF217, ZNF276, ZNF354C, ZNF546, ZNF703, ZNF813, ZRSR2

Column: nihms-1626314.nxml--Pathway
Caption: of neoplasia. A set of 29 pathogenic mutations were identified in 24 different cells (**Table 1**)  Pathogenic mutations in melanocytes from normal human skin.A curated list of pathogenic mutations in melanocytes found in this study (see methods for details on how they were defined). BCC = Basal Cell Carcinoma, Mel = MelanomaMAPKBRAFCBLMAP2K1NF1RASA2NRASCell CyclePPP6CEpigeneticARID2PI3KRNA Processing
Genes (8): ARID2, BRAF, CBL, MAP2K1, NF1, NRAS, PPP6C, RASA2

Column: NIHMS1626314-supplement-1626314_SuppTable2.xlsx-TargetGenes-Unnamed_1
Caption: RNA-sequencing of the entire transcriptome and DNA-sequencing on a panel of 509 cancer-relevant genes (**Supplementary Table 2**)
Genes (493): ABL1, ABL2, ACVR1, ACVR1B, ADGRA2, AJUBA, AKT1, AKT2, AKT3, ALK, AMER1, APC, APOBEC3G, AR, ARAF, ARFRP1, ARHGAP35, ARID1A, ARID1B, ARID2, ARID5B, ASH2L, ASXL1, ASXL2, ATF1, ATM, ATR, ATRX, AURKA, AURKB, AXIN1, AXIN2, AXL, BAP1, BARD1, BCL2, BCL2A1, BCL2L1, BCL2L12, BCL2L2, BCL6, BCOR, BCORL1, BLM, BMPR1A, BRAF, BRCA1, BRCA2, BRD4, BRIP1, BTG1, BTK, CALR, CARD11, CBFB, CBL, CBLB, CCN6, CCND1, CCND2, CCND3, CCNE1, CD274, CD79A, CD79B, CDC42, CDC73, CDH1, CDK12, CDK4, CDK6, CDK8, CDKN1A, CDKN1B, CDKN2A, CDKN2B, CDKN2C, CEBPA, CHD1, CHD2, CHD4, CHD5, CHEK1, CHEK2, CIC, CLDN18, CNOT3, COL1A1, COL2A1, CRCT1, CREB1, CREBBP, CRKL, CRLF2, CSF1R, CSF3R, CTCF, CTNNA1, CTNNB1, CUL3, CUX1, CXCR4, CYLD, DAXX, DCC, DDIT3, DDR2, DDX3X, DDX41, DGKH, DICER1, DIS3, DNAJB1, DNMT3A, DOT1L, DUSP2, DUSP4, DUSP6, DYNC1I1, EBF1, EDNRB, EGFR, EGR1, EIF1AX, ELF3, ELOC, EMSY, EP300, EPCAM, EPHA2, EPHA3, EPHA5, EPHA7, EPHB1, EPOR, ERBB2, ERBB3, ERBB4, ERCC1, ERCC2, ERG, ERRFI1, ESPL1, ESR1, ESR2, ETS1, ETV6, EWSR1, EZH1, EZH2, FANCA, FANCC, FANCD2, FANCE, FANCF, FANCG, FANCL, FAT1, FAT3, FBXW7, FGF10, FGF14, FGF19, FGF23, FGF3, FGF4, FGF6, FGFR1, FGFR2, FGFR3, FGFR4, FH, FLCN, FLT1, FLT3, FLT4, FOXA1, FOXL2, FOXO1, FOXP1, FRS2, FUBP1, FUS, FYN, GAB2, GATA1, GATA2, GATA3, GLI1, GLI2, GNA11, GNA13, GNAQ, GNAS, GPC3, GRIN2A, GRM3, GSK3B, H3-3A, H3-3B, H3C2, HDAC4, HDAC9, HEY1, HGF, HIF1A, HMGA2, HNF1A, HOXB13, HRAS, HSP90AB1, HSPA2, HSPA5, ID3, IDH1, IDH2, IGF1R, IGF2, IGF2R, IKBKE, IKZF1, IKZF2, IKZF3, IL2RB, IL7R, INHBA, INPP4B, IPMK, IRF4, IRS2, JAK1, JAK2, JAK3, JAZF1, KAT6A, KDM5A, KDM5C, KDM6A, KDR, KEAP1, KIT, KLF4, KLHL6, KMT2A, KMT2B, KMT2C, KMT2D, KNSTRN, KRAS, LEF1, LIFR, LRP1B, LRRK2, LTB, LZTR1, MAML2, MAP2K1, MAP2K2, MAP2K4, MAP3K1, MAP3K2, MAP3K5, MAP3K7, MAP3K9, MAPK1, MCL1, MDM2, MDM4, MED12, MEF2B, MEN1, MET, MGA, MGMT, MITF, MLH1, MLH3, MPL, MRE11, MSH2, MSH3, MSH6, MTOR, MUTYH, MYB, MYBL1, MYC, MYCL, MYCN, MYD88, MYH9, NAV3, NBN, NCKAP5, NCOA2, NCOA3, NCOR1, NF1, NF2, NFE2L2, NFKBIA, NFKBIE, NIPBL, NKX2-1, NOTCH1, NOTCH2, NOTCH3, NOTCH4, NPM1, NRAS, NSD1, NSD2, NT5C2, NTRK1, NTRK2, NTRK3, NUP93, NUTM1, OR5L1, PAK1, PAK3, PALB2, PAX3, PAX5, PAX7, PAX8, PBRM1, PDCD1LG2, PDGFB, PDGFRA, PDGFRB, PDK1, PDPK1, PHF6, PHOX2B, PIK3CA, PIK3CG, PIK3R1, PIK3R2, PLAG1, PLCB4, PMS1, PMS2, POLD1, POLE, POLQ, POT1, POU3F2, PPM1D, PPP2R1A, PPP6C, PRDM1, PREX2, PRKACA, PRKAG2, PRKAR1A, PRKCA, PRKCH, PRKDC, PRKN, PTCH1, PTCH2, PTEN, PTK2B, PTPN1, PTPN11, PTPRB, PTPRD, PTPRK, PTPRT, RAC1, RAD21, RAD50, RAD51, RAD51C, RAD51D, RAF1, RARA, RASA1, RASA2, RB1, RBM10, REEP5, REL, RELA, RET, RHEB, RHOA, RICTOR, RIT1, RNF43, ROBO1, ROS1, RPL10, RPTOR, RRAGC, RRAS, RRAS2, RSPO2, RSPO3, RUNX1, RUNX1T1, SDHB, SDHD, SETBP1, SETD2, SF3B1, SH2B3, SHH, SIN3A, SLIT2, SLITRK6, SMAD2, SMAD3, SMAD4, SMARCA2, SMARCA4, SMARCB1, SMC1A, SMC3, SMO, SNCAIP, SOCS1, SOS1, SOS2, SOX10, SOX2, SOX9, SP140, SPEN, SPOP, SPRED1, SPRY1, SPRY2, SPRY4, SPTA1, SRC, SRSF2, SS18, STAG2, STAT3, STAT4, STAT6, STK11, SUFU, SUZ12, SYK, SYNE1, TADA1, TBX3, TCF7L2, TENT5C, TERT, TET2, TFE3, TFEB, TGFBR2, TLR4, TMPRSS2, TNFAIP3, TNFRSF14, TOP1, TOP2A, TP53, TRAF3, TRAF7, TRIM28, TSC1, TSC2, TSHR, TSHZ2, TSHZ3, TSLP, TTYH1, TYK2, U2AF1, USP6, USP7, VEGFA, VHL, WRN, WT1, XBP1, XPO1, YAP1, YWHAE, ZBTB20, ZFHX3, ZFHX4, ZMYM3, ZNF217, ZNF703, ZRSR2

Column: NIHMS1626314-supplement-1626314_SuppTable4.xlsx-Correlative-Supplementary_Table_5_Gene_expression_correlation_with_mutation_burden
Caption: sought to identify genes whose expression correlates with mutation burden using differential expression analysis (**Supplementary Table 4**)
Genes (36): ABCC2, AHNAK2, ATOX1, ATP6V0E2, ATP6V1H, CD109, CD36, CTTNBP2, CXCL10, DMTN, DPP6, EPS8, GALNT18, HADHB, HERC2, IFI44, IFIT1, IFIT2, IFIT3, IFNB1, ITFG1, LIPA, LOXL3, MAP1LC3B, MDM2, MEIS2, MX2, OPA1, SAMD9, SCARB2, SERPINF1, TP53TG3D, TRIM38, TUBB3, UBA5, VAMP3

Column: NIHMS1626314-supplement-1626314_SuppTable4.xlsx-Anti-correlative-Gene
Caption: sought to identify genes whose expression correlates with mutation burden using differential expression analysis (**Supplementary Table 4**)
Genes (20): ARHGDIB, CLEC2B, DPP4, FBN1, GMFG, GPX3, ID2, ILKAP, ITM2A, KIF4A, LRRC58, MYO1B, NTNG1, PPARGC1A, RAD21, SLX9, SRSF3, STK26, TAGLN, TNS1
